Source: Rummagene, which extracts columns of genes from supplementary tables. Genes are given as human symbols even where the study used another organism, and not in the table's order.

Genes (13): APPL1 BLK CEL GCK HNF1A HNF1B HNF4A INS KCNJ11 KLF11 NEUROD1 PAX4 PDX1
Column: WJD-14-1877.nxml--Unnamed_0
Caption: dominant manner[1]. To date, at least 14 types of MODY have been identified (Table **2**)  The clinical features of maturity-onset diabetes of the young patientsHNF4AGCKHNF1APDX1/IPF1HNF1BNEUROD1KLF11CELPAX4INSBLKABCC8KCNJ11APPL1

Genes (13): ABCC8 APPL1 BLK CEL GCK HNF1A HNF1B HNF4A INS KCNJ11 KLF11 NEUROD1 PAX4
Column: WJD-14-1877.nxml--Unnamed_1

Paper: PMC10784797
